Paper: PMC6486491
Source: Rummagene, which extracts columns of genes from supplementary tables. Genes are given as human symbols even where the study used another organism, and not in the table's order.

Column: jjy203_suppl_supplementary_information.docx-3-Gene_Name
Caption: patients in whom lesions could not be assessed by ileocolonoscopy. Data are shown in **Supplementary Table 1**  Click here for additional data file
Genes (99): ADAMTS4, ALDH1A2, ALPL, APOL1, AQP9, BGN, C2, C3, C4BPA, CCN4, CFI, CHI3L1, CHP2, CHRDL2, CLDN2, CLEC4E, CPXM1, CPZ, CSF3, CSF3R, CTHRC1, CXCL1, CXCL10, CXCL11, CXCL2, CXCL3, CXCL6, CXCL9, CXCR1, DMBT1, DOC2B, DUOX2, DUOXA2, DYSF, EGFL6, FAP, FCGR3A, FCGR3B, FCN1, FCN3, GBP1, GBP4, GJA4, GLT1D1, GZMB, HAPLN3, HCAR3, HMGCS2, HRH2, ICAM1, IDO1, IFIT3, IGFBP5, IL1B, IL6, INHBA, KCNJ15, KRT6B, KYNU, LAMP3, LCN2, LILRB3, LYPD5, MEFV, MMP10, MMP7, NFE2, NOS2, OSM, PCK1, PDPN, PECAM1, PI3, PLEK, PROK2, PRRX1, RAMP3, S100A12, S100A9, SAA1, SAA2, SELP, SERPINE1, SLC11A1, SLC16A9, SLC26A2, SLC6A14, SOCS1, SOCS3, STEAP4, TCN1, TGM2, TMEM158, TMIGD1, TNFRSF10C, TNFRSF6B, TNIP3, UBD, VNN1

Column: jjy203_suppl_supplementary_information.docx-4-Gene_Name
Caption: patients in whom lesions could not be assessed by ileocolonoscopy. Data are shown in **Supplementary Table 1**  Click here for additional data file
Genes (89): ACVR1, ADCY3, ADCY4, AKT3, APH1B, ARHGEF6, B2M, CCR1, CCR4, CCR5, CD247, CD28, CD3D, CD3E, CD3G, CD4, CD40LG, COL12A1, COL15A1, COL16A1, COL8A1, COL8A2, CXCR6, CYCS, DLL4, FASLG, FGF2, FLT1, FYN, GNB4, GNB5, GNG10, GRAP2, HAVCR2, HGF, HLA-A, HLA-B, HLA-DQA2, HLA-DQB2, HLA-E, IFNG, IGF2, IGFBP4, IL10RA, IL12RB2, IL17RB, IL18R1, IL18RAP, IL1RAP, IL2RB, ITK, JAG2, JAK2, KDR, KL, KLRD1, LAT, LY96, MR1, MYL6B, MYL9, NFKBIA, NLRC5, NOTCH3, PDGFB, PDGFRB, PIK3R5, PLA2G4C, PLA2G4D, PLA2G4E, PLCB1, PLCD3, PLD6, PLEKHA4, PRKCH, PRKCQ, PRKD1, PSMB8, RHOJ, STAT3, STAT4, STAT5A, TAP2, TBX21, TGFBR1, TGFBR2, TNF, TRAT1, ZAP70
